Source: Rummagene, which extracts columns of genes from supplementary tables. Genes are given as human symbols even where the study used another organism, and not in the table's order.

Genes (7): C4A, RPL39, C7, ENPP3, RPL36, RPL38, RPL37
Column: BMRI2013-680605.nxml--Isolate_code; BMRI2013-680605.nxml--Unnamed_0
Caption: all tested Lactobacillus isolates were able to grow under aerobic conditions, as shown in **Table 6**  Specific growth rates of the tested Lactobacillus isolates under aerobic and anaerobic conditionsAnaerobicB10B11C4C7C8B2aL4L36L37L38L39L47

Paper: PMC3804358
